Paper: PMC7274451
Gene lists read by software from the paper's tables and supplementary files (Rummagene). Names were converted to human gene symbols, whatever the organism studied; row order is not kept.

Column: pgen.1008823.s020.xlsx-Fig_3H-Unnamed_0
Caption: Underlying numerical data corresponding to the main figures.Spreadsheet containing all raw data used to generate graphs in the main figures.(XLSX)  Click here for additional data file
Genes (7): LIF, FGF1, IL6, IGF2, ESM1, OSM, CCL5
